Gene lists read by software from the paper's tables and supplementary files (Rummagene). Names were converted to human gene symbols, whatever the organism studied; row order is not kept.

Genes (27): ACTG1, ARHGAP25, B2M, CCL5, CD74, COL1A2, COL3A1, DCN, DOCK1, EDNRA, FUCA1, GPC4, GUSB, IGF1, LCN2, LTA4H, MTRF1L, NHLRC2, PPIA, PPP3CB, PTGDR, RPLP0, RPS9, TRPC4AP, UBB, VCAN, VIM
Column: pone.0029440.s001.docx-0-Gene_Id
Caption: and lipocalin 2 (LCN2), a gene known for its association with lung diseases [22] (**Table S1**)  Sequences of primer pairs used for PCR analysis. (DOCX)  Click here for additional data file

Paper: PMC3250435
